Paper: PMC7703497
Source: Rummagene, which extracts columns of genes from supplementary tables. Genes are given as human symbols even where the study used another organism, and not in the table's order.

Column: Supp_Data.docx-2-Gene; Supp_Data.docx-3-Gene; Supp_Data.docx-4-Gene
Caption: (Σweight) and the number of times a gene (Σhits) appeared in the different pathways (**Supplementary Tables S2**)  Supplemental data
Genes (19): EWSR1 IQGAP1 TCF3 CDC42 SCD FYN CCND2 IGF1R H3-3B ASH1L FASN ACTB TGFBR1 KMT2D SIN3A SETD7 ELK4 PTPRJ KMT5B

Column: Supp_Data.docx-11-miR-328
Caption: (Σweight) and the number of times a gene (Σhits) appeared in the different pathways (**Supplementary Tables S2**)  Supplemental data
Genes (16): ARID4B RSBN1L ZNF430 CA12 EN2 ETV6 FUZ CFH TRMT2A SLC39A5 KIF20A SNRK FUBP1 ITGA5 TCN2 RPS6KA1

Column: Supp_Data.docx-11-miR-608
Caption: (Σweight) and the number of times a gene (Σhits) appeared in the different pathways (**Supplementary Tables S2**)  Supplemental data
Genes (28): NUMBL SYP PALLD PRB2 PNMA3 DMWD MICB RBM25 LRRC3B TMEM61 NUTM2D GATA5 QTMAN DNAH12 SETD5 NIT2 FCRLA NOVA2 CDSN INA ZNF415 STX1B ZMYND11 EIF2AK2 ZNF208 THRA MAP3K13 GNG4

Column: Supp_Data.docx-11-miR-200a-5p
Caption: (Σweight) and the number of times a gene (Σhits) appeared in the different pathways (**Supplementary Tables S2**)  Supplemental data
Genes (25): UBR3 STK38L ZNF738 RAB1A EPHA5 NR4A1 ZBED5 NPIPA7 ZNF92 ARMC9 ZNF714 ZNF396 HMGB1 SP3 SRSF1 NSD2 POLA1 BICRA ZNF708 ZNF493 LARGE1 ZNF254 ZNF91 SUZ12 ZNF141

Column: Supp_Data.docx-11-miR-92a-3p
Caption: (Σweight) and the number of times a gene (Σhits) appeared in the different pathways (**Supplementary Tables S2**)  Supplemental data
Genes (30): PCDH11X ITGA5 PDZD2 CD69 SGK3 SLC12A5 FBXW7 PCDH11Y SOX4 DSCAML1 WASL ARRDC3 ADAMTSL1 CIC UBE2W PPP1R37 SRPRA KLF4 MYO1B MAP2K4 BAZ2B PTAR1 ADRB1 FAAH2 RGS3 TEF HIPK3 FNIP1 ST6GAL2 MYCBP2

Column: Supp_Data.docx-11-miR-93-3p
Caption: (Σweight) and the number of times a gene (Σhits) appeared in the different pathways (**Supplementary Tables S2**)  Supplemental data
Genes (46): MTUS2 SYNJ1 GARIN1B MED15 MTREX DDIAS FOXP2 PPP1R13B INO80 DOCK5 SLC35G3 PCDH10 SGCE MUC19 PAXIP1 DST NOVA1 PHLDB1 GLI2 POU2F1 TUBB6 PHTF1 DPP4 SIK3 KMT2C MYO18A MYLK4 TARDBP NEGR1 GOLGB1 NOLC1 PLCL1 NFAT5 PPP3CA PHC1 EAF2 SUPT20H GLCCI1 AEBP2 REPS1 CCDC6 DAPK1 STRC NPIPB5 NFIA STXBP6

Column: nsm.2019.0009.nxml--Gene_symbol
Caption: that used PIK3R3 for downstream intracellular signaling. The lists were consolidated to seven targets (**Table 6**)  IPA Top Ranked TargetsCAMK2AGNAQMAP2K4PIK3R3RAP1BRAP2A
Genes (33): DYNC1H1 KMT5B ACTB IGF1R PCBP2 DCP2 SCARB2 CCNE2 PTPRJ TCF3 ASH1L FYN SCD IQGAP1 EWSR1 DYRK1A H3-3B FASN NUCLEOLIN MCM7 HNRNPC KMT2D ELK4 SETD7 CCND2 TGFBR1 BAG6 ZNF703 SIN3A SPOPL NUFIP2 CDC42 PRPF8

Column: nsm.2019.0009.nxml--ADCY3
Caption: that used PIK3R3 for downstream intracellular signaling. The lists were consolidated to seven targets (**Table 6**)  IPA Top Ranked TargetsCAMK2AGNAQMAP2K4PIK3R3RAP1BRAP2A
Genes (6): PIK3R3 RAP1B GNAQ MAP2K4 CAMK2A RAP2A
